Paper: PMC8346307
Gene lists read by software from the paper's tables and supplementary files (Rummagene). Names were converted to human gene symbols, whatever the organism studied; row order is not kept.

Column: JHE2021-2257066.nxml--Gene
Caption: 83/1057, and YTHDC2 (5.58%, 59/1057) are the top three genes in the CNVs frequency (**Table 1**)  CNV patterns in NSCLC patients (N = 1057)EraserFTOWriterMETTL3WTAPReaderYTHDF2YTHDC1YTHDC2YTHDF3OthersKRASTP53
Genes (9): YTHDF2, YTHDC2, FTO, KRAS, WTAP, YTHDF3, YTHDC1, TP53, METTL3
